Paper: PMC12332909
Source: Rummagene, which extracts columns of genes from supplementary tables. Genes are given as human symbols even where the study used another organism, and not in the table's order.

Column: main.nxml-Table_1-Gene; main.nxml-Table_2-AD_related_pathologies_beta_p; mmc1.xlsx-Table_3-Unnamed_19
Genes (11): ACE, FAM53B, HINT1, IGIP, IL34, KCTD13, SH3TC2, SHARPIN, SSH2, TNIP1, TPM1
